Gene lists read by software from the paper's tables and supplementary files (Rummagene). Names were converted to human gene symbols, whatever the organism studied; row order is not kept.

Genes (415): ACOD1, ACSM1, ACTN2, ADAMTS2, ADAMTSL1, ADCY2, ADCYAP1, ADCYAP1R1, ADGRA1, AHSG, AJAP1, AKAP14, AKAP6, AKR1C4, ALAS2, ALB, ALDH1A1, ALDH1B1, ALOXE3, ANGPT4, ANGPTL3, APOA2, APOA5, APOBEC3B, APOH, ARL9, ARMC3, ARPP21, ARTN, ASPN, ATF3, ATP6V0A4, AVIL, AZGP1, BCAR3, BEAN1, BGN, BHLHE22, BHMT, BNC2, BTG3, C1QTNF7, C3AR1, C6, C8orf34, CA10, CA14, CA3, CACNA1E, CADM3, CADM4, CALB2, CAMP, CAPN11, CARTPT, CATSPERG, CCDC178, CCKAR, CCKBR, CCL21, CCR8, CCRL2, CD109, CD5L, CD79A, CD79B, CDH19, CDK5RAP1, CEND1, CES3, CFAP53, CFD, CFH, CHAT, CHRM1, CHRM2, CHRNA7, CHRNB4, CIART, CILP, CLDN1, CLDN18, CLDN19, CLDN8, CLEC4D, CLEC4F, CMA1, CNP, CNR1, CNTN1, CNTN3, CNTN6, COL18A1, COL19A1, COL1A1, COL1A2, COL3A1, COL4A4, COL5A1, COL5A2, COL6A1, COL6A2, COL6A3, COL8A1, CPED1, CPLX1, CPN2, CPS1, CPXM2, CRHR1, CRISPLD2, CST8, CTRC, CTSK, CXCL10, CXCL2, CXCR2, CYGB, CYP11A1, CYP1A2, CYP2C8, CYP3A5, CYSLTR2, CYTL1, DCC, DGKK, DIO2, DLGAP1, DLK1, DMC1, DMGDH, DNASE1L3, DOK2, DUSP8, ECM2, EDN3, EGFL8, EGR1, EGR4, EIF4EBP3, ELANE, ELAVL2, ELN, EMP1, ENPP7, ENTPD4, EPHA3, FBN1, FBN2, FBXO27, FCGR1A, FCMR, FCN1, FCRLB, FGA, FGB, FGG, FMO1, FMO3, FOSB, FSD1, FUT2, GABRG2, GAL, GAP43, GBP6, GCM2, GDF10, GDNF, GFAP, GJB2, GJC3, GLRA1, GPC1, GPNMB, GPR22, GPR25, GPR3, GPR84, GRAP, GRIA1, GRP, GSDMA, GSDMC, GYS2, HAPLN4, HBEGF, HEPACAM, HEYL, HMCN2, HMGCS2, HP, HPCAL4, HPD, HSD3B2, HSPB7, HTR3B, ICAM4, IFI44, IFI44L, IFIT2, IGFBP5, IGFLR1, IGSF10, IL11RA, IL5RA, IL6, INMT, IQSEC3, ITGBL1, ITLN1, IZUMO1, JHY, KBTBD6, KCNA1, KCNIP4, KCNJ13, KCNQ3, KLHL30, KNG1, LBP, LBX1, LGR6, LHCGR, LOX, LOXL1, LRRC36, LRTM1, LTB, LTF, LY6D, LYZ, MAFF, MAK, MAP1A, MAP6D1, MATN4, MEIKIN, MFAP4, MFAP5, MGP, MIMS2, MLIP, MMEL1, MMP12, MMP2, MMP8, MMRN1, MPO, MPZ, MS4A6A, MS4A7, MYBPC1, MYH3, MYOC, NDRG4, NECAB1, NEFL, NELL2, NEUROD4, NEUROG3, NFIL3, NMNAT2, NOS1, NOX4, NPY, NR4A2, NR4A3, NRG3, NRN1, NRSN1, NSG1, NTN5, NTRK3, NWD2, OAT, OAZ3, OBP2A, OGN, OIT3, OLFM4, OLFML2A, OLFML3, OMD, ONECUT2, P2RX7, PAH, PAPPA, PARM1, PCDH9, PCDHA7, PCDHB5, PDGFRL, PDYN, PGC, PHOX2A, PI15, PIRT, PKHD1L1, PLA2G2D, PLA2G5, PLEKHA4, PLG, PLIN1, PLOD2, PMEPA1, PON1, POSTN, POU3F2, PRDM6, PRELP, PRG3, PRICKLE4, PRLR, PRPH, PRRT3, PRSS3, PTGER3, PTPRCAP, PTPRO, PTTG1, PXDN, RAB27B, RAB3C, REEP1, REG3A, REG3G, RERG, RGN, RIT2, RNASET2, RPS2, RSAD2, RSPH4A, RSPO2, RTP1, S100A5, S100A8, S100A9, S100G, SAA2-SAA4, SAMD11, SBK2, SCN7A, SEMA5B, SERPINA1, SERPINA12, SERPINA3, SERPINA6, SERPINB5, SERPINE1, SERPINE2, SIRPB1, SLC10A4, SLC12A1, SLC18A3, SLC22A25, SLC22A3, SLC23A3, SLC40A1, SLC5A12, SLC5A7, SLCO1B3, SLFN12L, SLIT2, SNCG, SNN, SPAG16, SPIB, SPRN, SPTSSB, STAB1, STMN2, STRC, SULT4A1, SV2C, SVEP1, SYNGR3, SYNPR, TAC1, TACR1, TECTA, TEX11, TEX15, TGM3, THSD4, TIMP1, TLX2, TMEM179, TMEM200C, TMEM97, TNC, TPPP3, TREM2, TRIM17, TRIM50, TSSK1B, TUBB3, TULP1, TYRP1, UCHL1, UGT1A4, UGT3A1, UMOD, UPK3A, USP13, VGF, VIP, VSTM2A, VWA1, WIF1, WNT7A, ZBTB10, ZDHHC22, ZNF624
Column: 42003_2024_6527_MOESM4_ESM.xlsx-Sheet1-Unnamed_1

Genes (2171): A2M, ABAT, ABCA2, ABCA5, ABCA9, ABCC8, ABCD1, ABCD2, ABHD12, ABHD15, ABI3, ACBD7, ACER3, ACHE, ACOD1, ACP2, ACSL6, ACTRT3, ADAM15, ADAM17, ADAM22, ADAM33, ADAM8, ADAM9, ADAMTS14, ADAMTS15, ADAMTS18, ADAMTS5, ADAMTS6, ADAP1, ADAP2, ADCY9, ADCYAP1, ADGRD1, ADGRE1, ADGRE5, ADGRF1, ADGRG1, ADGRL1, ADGRV1, ADI1, ADORA1, ADORA2B, ADORA3, AEBP1, AGBL3, AGBL4, AGR2, AGTRAP, AIF1, AIFM2, AK2, AKAP6, AKR1B10, ALB, ALDH1A2, ALDH1B1, ALDH1L1, ALDH3B1, ALDH5A1, ALOX15, ALOX15B, ALOX5, ALOX5AP, ALPK1, ALS2CL, AMBP, AMDHD2, AMER3, AMIGO1, AMIGO2, AMOTL1, AMPD3, AMY2B, ANGPT1, ANGPTL7, ANKRD1, ANKRD24, ANKRD45, ANKRD66, ANKUB1, ANLN, ANTXR2, ANXA1, ANXA2, AOAH, AOX1, AP2S1, AP3B2, APAF1, APBB1IP, APCS, APLP1, APOBEC1, APOBR, APOD, APRT, AQP4, AQP9, ARFGEF3, ARG1, ARHGAP10, ARHGAP11A, ARHGAP44, ARHGAP5, ARHGEF10L, ARHGEF28, ARHGEF9, ARL11, ARMCX4, ARMCX5, ARPC1B, ARPC3, ARPC4, ARRB2, ARSG, ARSI, ART3, ARTN, ASCL2, ASCL3, ASF1B, ASIC1, ASZ1, ATAD2, ATF3, ATG7, ATM, ATOX1, ATP13A2, ATP1A2, ATP1A3, ATP2B2, ATP6V1E2, ATP8B4, ATRIP, AUNIP, AURKA, AURKB, B2M, B3GALT2, B3GALT5, B4GALNT4, B4GALT1, B4GALT5, BACE2, BACH1, BAHCC1, BAIAP2, BAIAP3, BAK1, BARHL1, BARX1, BASP1, BATF, BATF2, BATF3, BBS1, BCL11B, BCL2A1, BCL3, BCL7A, BEST3, BEX1, BEX4, BHLHE40, BICC1, BICD1, BID, BIRC5, BLVRA, BLVRB, BMP15, BMPER, BMPR1B, BNC1, BORCS6, BRI3, BRIP1, BRSK2, BSN, BST1, BTBD17, BTK, BTNL9, BUB1, BUB1B, C10orf71, C19orf12, C19orf38, C1QA, C1QB, C1QC, C1QL2, C1QTNF1, C1R, C1RL, C1S, C1orf54, C2, C2CD4C, C3, C3AR1, C3orf18, C5AR1, C6, C8B, C9orf152, CA10, CA13, CA4, CA6, CA8, CABP7, CACNA1A, CACNA1C, CACNA1D, CACNA2D1, CACNB2, CADM4, CADPS, CALB1, CALB2, CALR3, CALU, CAMK1D, CAMK2B, CAMK2N1, CAMK4, CAMTA1, CAND2, CAPG, CAPS2, CAPSL, CAPZA1, CAPZB, CARD10, CARD19, CARD9, CASP1, CASP3, CASP4, CASP7, CASP8, CASR, CASS4, CASZ1, CATSPERD, CBX7, CCDC160, CCDC166, CCDC180, CCDC190, CCDC39, CCDC62, CCDC80, CCDC88B, CCDC92, CCDC92B, CCKAR, CCL17, CCL2, CCL21, CCL24, CCL3L3, CCL4, CCL5, CCNA2, CCNB2, CCND3, CCR1, CCR2, CCR5, CCSER1, CD14, CD163, CD177, CD180, CD1D, CD200R1, CD200R1L, CD207, CD247, CD248, CD27, CD274, CD300A, CD300C, CD300LB, CD300LD, CD300LF, CD302, CD36, CD38, CD3D, CD3G, CD4, CD40, CD44, CD48, CD53, CD5L, CD6, CD68, CD80, CD84, CD86, CD8A, CD8B, CD93, CDC42BPA, CDC45, CDC6, CDCA3, CDCA5, CDCA7, CDCA8, CDCP1, CDH10, CDH16, CDH2, CDH3, CDH4, CDH6, CDH7, CDH8, CDHR1, CDK1, CDK5R2, CDKL2, CDKN1A, CDT1, CEACAM1, CEBPA, CEBPB, CEBPD, CEBPE, CEL, CELA1, CELA2A, CELA3A, CELA3B, CELF3, CELF4, CELSR1, CELSR2, CELSR3, CENPA, CENPU, CEP290, CEP70, CEPT1, CERKL, CERS6, CES1, CFAP36, CFAP44, CFAP52, CFAP69, CFB, CFP, CHAF1A, CHAF1B, CHD5, CHD6, CHGA, CHIC1, CHN1, CHODL, CHRM1, CHRM2, CHRM3, CHRNB1, CHRNB2, CHST11, CHST8, CHST9, CHSY1, CIB1, CIB3, CIMIP6, CIRBP, CIROZ, CKAP2L, CKAP4, CKB, CKS2, CLCF1, CLCN7, CLDN19, CLDN4, CLDN5, CLDN6, CLDN8, CLEC10A, CLEC12A, CLEC3B, CLEC4A, CLEC4D, CLEC4E, CLEC5A, CLEC6A, CLEC7A, CLIC3, CLMN, CLN8, CLPS, CLSPN, CLU, CMA1, CMC2, CMC4, CMKLR1, CMTM3, CMTM4, CMTM7, CNBD2, CNDP2, CNIH4, CNNM1, CNNM4, CNP, CNTFR, CNTN1, CNTN3, CNTN6, COL3A1, COL4A3, COL5A1, COL5A3, CORO1B, CORO1C, CORO2A, COTL1, COX5A, COXFA4L3, CPA1, CPA3, CPLX1, CPLX2, CPN1, CPNE2, CPS1, CPXM1, CPZ, CRAT, CRELD2, CRIP1, CRLF2, CRMP1, CROCC, CRP, CRYAB, CRYBA4, CSF1, CSF1R, CSF2, CSF2RA, CSF2RB, CSF3R, CSRNP3, CSTB, CTH, CTNND2, CTRB2, CTRL, CTSA, CTSB, CTSC, CTSD, CTSG, CTSH, CTSS, CTSZ, CTTNBP2, CUX2, CUZD1, CXADR, CXCL10, CXCL12, CXCL13, CXCL16, CXCL2, CXCL3, CXCL6, CXCR2, CXCR4, CXXC4, CYB5A, CYB5R4, CYBA, CYBB, CYBRD1, CYC1, CYFIP1, CYP1B1, CYP26A1, CYP26B1, CYP27A1, CYP2E1, CYP4F2, CYP4F22, CYSLTR1, CYTH4, CYTL1, CYYR1, DAB2, DACH1, DAGLB, DBH, DBI, DCDC2, DCK, DCT, DCTPP1, DCX, DDO, DDX25, DENND2D, DES, DGKA, DGKE, DHRS1, DHRS3, DHRS9, DHX58, DIAPH3, DIO2, DISP2, DIXDC1, DLG5, DLGAP1, DLGAP3, DLGAP5, DLX2, DMBT1, DMRT3, DMXL2, DNA2, DNAAF3, DNAH11, DNAH12, DNAH8, DNAJC12, DNAJC6, DNAL1, DNASE1L1, DNASE2, DNASE2B, DNM3, DOCK5, DOCK9, DOK1, DOK2, DOK3, DPEP2, DPP10, DPP6, DPT, DPY19L1, DPYSL2, DRAM1, DSCC1, DSE, DSG2, DSP, DTNB, DTX3L, DUSP1, DUSP18, DUSP6, DYNC2H1, DYNC2LI1, DYNLL1, DYSF, DZANK1, E2F1, E2F8, EBI3, ECHDC2, ECM1, EDEM1, EDN3, EDNRB, EFCAB3, EFEMP1, EFHD2, EFNA3, EGFL8, EGLN3, EHD1, EHF, EIF4EBP1, EIF6, ELAVL2, ELAVL4, ELMO2, ELMO3, ELMOD1, ELOVL1, EMCN, EMILIN2, EML5, EML6, EMP3, ENAH, ENGASE, ENHO, ENO1, ENPP5, ENTPD3, EPB41L5, EPHX4, EPM2AIP1, EPN3, EPSTI1, ERBB4, ERC2, ERCC6L, ERICH3, ERICH5, ERLIN1, ERP27, ERP29, ESCO2, ESD, ESM1, ESPL1, ESRP1, ESRP2, ETHE1, ETNK2, EVI2A, EXD1, EXO1, EXPH5, EYA1, F10, F13A1, F2RL1, F5, F7, F8, FABP5, FABP7, FAM111A, FAM120C, FAM135A, FAM135B, FAM149A, FAM162A, FAM169A, FAM171B, FAM174B, FAM184A, FAM234A, FAM234B, FAM78B, FAM81A, FAM89B, FANCG, FAR2, FAS, FAXC, FBLIM1, FBLN1, FBN1, FBXL16, FBXL2, FBXO21, FBXO44, FCER1A, FCER1G, FCGR1A, FCGR2A, FCGR2B, FCGRT, FCRL6, FCRLB, FEN1, FERMT1, FERMT3, FES, FFAR1, FGF10, FGF12, FGF23, FGFR1, FGFR2, FGFR3, FGFR4, FGL2, FGR, FHDC1, FHL3, FHOD3, FILIP1, FKBP10, FKBP1B, FLNC, FLRT1, FLT1, FLT4, FMN2, FMO1, FMO2, FN1, FN3K, FOLR1, FOLR2, FOS, FOSB, FOSL2, FOXA2, FOXJ1, FOXM1, FOXO6, FPR1, FPR2, FRAS1, FREM2, FRMD4B, FRRS1L, FRZB, FSTL4, FTL, FXYD5, FXYD6, FYB1, FZD3, FZD6, FZD9, G6PC2, G6PD, GABBR1, GABBR2, GABRA3, GABRB3, GABRD, GABRG1, GABRP, GAD1, GALNT13, GALR1, GAPDH, GAPT, GAS1, GAS2, GAS2L3, GAS7, GATM, GBE1, GBGT1, GBP2, GBP3, GBP4, GBP5, GBP6, GBP7, GCK, GDA, GDAP1, GDF15, GDPD2, GFPT2, GGH, GGT7, GHR, GINS1, GINS2, GIPR, GJA1, GJB3, GJB5, GJC3, GJD2, GLA, GLB1, GLB1L2, GLIPR2, GLIS3, GLP1R, GLRA1, GLRB, GLRX, GM2A, GMFG, GMNN, GMPR, GNA15, GNAO1, GNAZ, GNG5, GNGT2, GNPDA1, GOLGA7B, GOLGB1, GP2, GP6, GP9, GPC3, GPI, GPR119, GPR141, GPR158, GPR160, GPR161, GPR179, GPR27, GPR35, GPR37L1, GPR45, GPR55, GPR62, GPR63, GPR65, GPR83, GPR84, GPR88, GPRASP1, GPRASP3, GPRC5B, GPRC6A, GPRIN1, GPRIN3, GPSM1, GPSM3, GPX1, GPX2, GPX7, GRAP2, GRB7, GRIA2, GRIN1, GRIN2C, GRIP1, GRN, GRP, GSAP, GSDMC, GSDMD, GSE1, GSR, GSTA3, GSTP1, GSTZ1, GUCA1A, GUSB, GXYLT2, GZMA, HABP2, HACD4, HAL, HAP1, HAPLN1, HAT1, HAUS8, HCAR1, HCAR2, HCK, HCLS1, HCN4, HDAC6, HDC, HEPACAM2, HERC3, HERC6, HGSNAT, HIGD1A, HK2, HK3, HLA-A, HLA-DMA, HLA-DMB, HLA-DQB1, HLA-DRB5, HLA-E, HLA-G, HMGA1, HMGCLL1, HMOX1, HNF1B, HOOK1, HOXD4, HP, HPCA, HPCAL1, HPSE, HRH2, HS3ST2, HSD3B7, HSPA8, HTR7, HTRA1, HTRA3, IAPP, ICA1L, ICAM1, ICAM2, IDH1, IER3, IFI16, IFI30, IFI44, IFI44L, IFIT1, IFIT2, IFITM2, IFITM3, IFNAR2, IFNG, IFNGR1, IFNGR2, IFT80, IFT88, IGF1, IGFALS, IGFBP6, IGFLR1, IGSF6, IGSF8, IGSF9B, IKBKE, IKZF2, IKZF4, IL10, IL10RA, IL10RB, IL11RA, IL12RB1, IL13, IL17RE, IL18, IL18BP, IL1A, IL1B, IL1RN, IL22RA2, IL27, IL33, IL3RA, IL4R, IL6, ILDR1, INCENP, INMT, INPP4B, INPP5D, INSM1, INSRR, INTU, IP6K3, IQGAP2, IQGAP3, IQSEC3, IRAK3, IRAK4, IRF1, IRF2, IRF5, IRF7, IRGM, IRX1, IRX2, ISG15, ISL1, ISLR, ISYNA1, ITGA5, ITGA6, ITGB2, ITGB7, ITK, ITLN1, ITPRIPL2, ITSN1, JADE3, JCHAIN, JDP2, JPH3, KANK1, KCNAB2, KCNB1, KCNB2, KCNC3, KCNH1, KCNH5, KCNH6, KCNIP1, KCNIP4, KCNJ10, KCNJ11, KCNJ3, KCNJ6, KCNK13, KCNK16, KCNK6, KCNK7, KCNMA1, KCNMB1, KCNMB2, KCNN3, KCTD12, KDR, KHDC1L, KHDRBS3, KIAA0930, KIAA1217, KIF11, KIF12, KIF19, KIF1A, KIF21A, KIF23, KIF27, KIF2C, KIFC1, KIFC2, KIFC3, KL, KLC3, KLF2, KLF4, KLF6, KLHDC9, KLHL32, KLHL4, KLK13, KLK3, KLK9, KMT2C, KNTC1, KRT1, KRT17, KRT18, KRT23, KRT7, KRT80, KRTAP16-1, KSR2, KY, LACC1, LAIR1, LAMA3, LAMA5, LAMC2, LANCL3, LAP3, LAPTM5, LARS2, LAYN, LBX1, LCN2, LCOR, LCP2, LDHA, LEF1, LFNG, LGALS1, LGALS2, LGALS3, LGALS9B, LGMN, LGR6, LHFPL4, LHFPL5, LHPP, LHX8, LIG1, LILRB3, LILRB4, LIMK1, LINGO2, LIPA, LIPN, LITAF, LLGL2, LMAN1L, LMNB1, LMNTD1, LMO4, LMOD3, LOX, LOXL1, LOXL2, LOXL3, LPCAT2, LPXN, LRFN3, LRP1, LRP11, LRP2, LRRC17, LRRC25, LRRC3, LRRN1, LRRN4, LRRN4CL, LRRTM2, LTB4R, LTBP1, LTBR, LTC4S, LURAP1, LURAP1L, LY86, LY9, LY96, LYN, LYNX1, LYPD6B, LYPD8, LYRM9, LYVE1, LYZ, MACC1, MAD2L1, MADD, MAF, MAFB, MAG, MAGEE1, MAGEH1, MAGI1, MAGI2, MAN2B1, MAOB, MAP1B, MAP2, MAP2K3, MAP3K11, MAP3K15, MAP3K8, MAP7, MAP7D2, MAP9, MAPK15, MAPK8IP1, MAPK8IP2, MAPKAPK2, MAPT, MARCKSL1, MARCO, MAST1, MAT1A, MATN4, MCC, MCEMP1, MCF2L, MCM10, MCM3, MCM5, MCM6, MDH1B, MDN1, ME2, MED12L, MEFV, MEGF11, MEIS2, MERTK, MET, METRNL, MFSD12, MGAT4C, MGST1, MICAL3, MID2, MIF, MIMS2, MITF, MKI67, MKS1, MLF1, MLKL, MLPH, MLXIPL, MMP19, MMP23B, MMP24, MMP3, MMP8, MMP9, MMRN1, MMS22L, MNS1, MNX1, MOCOS, MORN1, MORN2, MPEG1, MPP1, MPZ, MRC1, MRGPRF, MRGPRX3, MRPL12, MRPL18, MRPL33, MRPL34, MRPS15, MRPS25, MS4A4A, MS4A6A, MS4A8, MSH5, MSI2, MSR1, MSRB1, MST1R, MTCL1, MTCL3, MTMR7, MTX3, MUC6, MVD, MVP, MYBL2, MYBPC2, MYD88, MYH10, MYH2, MYO18B, MYO1F, MYO1G, MYO6, MYO7A, MYOC, MYOF, MYOZ1, MYT1, MYT1L, MZB1, N4BP1, NAAA, NAB2, NADK, NAGPA, NAIP, NALCN, NAMPT, NANS, NAP1L5, NAV2, NAV3, NBEA, NCAM2, NCAN, NCAPG, NCAPH, NCF1, NCF2, NCF4, NCKAP1L, NCR1, NDC80, NDST2, NDST4, NDUFA3, NDUFC1, NEB, NECAP2, NEFH, NEGR1, NEIL3, NEK5, NELL1, NEURL3, NEUROD1, NFAM1, NFASC, NFAT5, NFE2, NFE2L2, NFIL3, NFKBIA, NID2, NINJ1, NIPA2, NIPAL1, NIPAL3, NKX2-2, NKX3-2, NKX6-1, NLGN2, NLRC4, NLRP1, NLRP12, NLRP3, NME2, NME5, NMNAT2, NNMT, NOD1, NOD2, NOL4, NOS1, NOS2, NPC2, NPL, NPNT, NPTX1, NPTXR, NQO2, NR1H3, NR2C2, NREP, NRG3, NRK, NRP2, NRROS, NRSN1, NRXN1, NSG2, NTF3, NUDT11, NUF2, NUSAP1, NWD2, OAS1, OAS2, OAS3, OASL, OAT, OAZ3, OBP2A, OGDHL, OGFRL1, OLFML2B, OLR1, OMG, ONECUT1, ORAI1, ORC1, OSM, OSR1, OSTF1, OTOA, OVOL3, P2RX4, P2RY14, P2RY2, P2RY6, P4HA1, P4HTM, PACSIN1, PACSIN2, PADI2, PADI4, PAH, PAMR1, PANX2, PAPPA2, PARD3B, PARP12, PARP14, PARP3, PARP6, PARP9, PARVB, PAX6, PBK, PC, PCBD1, PCBP3, PCDHA1, PCDHA10, PCDHA2, PCDHA5, PCDHA9, PCDHGA5, PCK1, PCLO, PCNA, PCNX2, PCOLCE, PCSK1, PCSK2, PCYT1B, PDE11A, PDE5A, PDE6C, PDGFC, PDGFD, PDGFRA, PDIA2, PDK4, PDLIM1, PDLIM4, PDX1, PDZD4, PDZK1IP1, PEG3, PET100, PET117, PF4, PFKFB2, PFKFB3, PFKFB4, PFKL, PFN2, PGAM1, PGAM2, PGC, PGD, PGK1, PGR, PHACTR1, PHF11, PHLDB2, PI16, PIANP, PID1, PIK3R5, PIK3R6, PILRA, PILRB, PIM1, PIP5K1B, PITPNA, PITPNM2, PITPNM3, PITX1, PIWIL2, PKHD1, PKHD1L1, PKM, PKP4, PLA1A, PLA2G15, PLA2G1B, PLA2G2F, PLA2G4A, PLA2G7, PLAC8, PLAG1, PLAT, PLAU, PLAUR, PLBD1, PLCB3, PLCB4, PLCG1, PLCG2, PLCXD3, PLD4, PLEK, PLEKHA4, PLEKHD1, PLEKHH1, PLEKHO1, PLEKHO2, PLIN2, PLK1, PLK4, PLK5, PLOD1, PLOD3, PLPPR1, PLPPR4, PLTP, PLXDC2, PLXNB1, PMP22, PNLIP, PNLIPRP1, PNLIPRP2, PNMA1, PNP, PODXL2, POMP, PON1, PON2, PON3, POU2F1, POU3F2, PPA1, PPEF2, PPIB, PPIL1, PPIL6, PPL, PPM1E, PPM1L, PPP1R18, PPP1R1A, PPP1R26, PPP1R3C, PPP1R9A, PPT2, PRAM1, PRC1, PRCP, PRDX1, PRDX4, PRDX5, PRELID1, PREPL, PRF1, PRIM2, PRKAA2, PRKAR1B, PRKCA, PRKCD, PRKCE, PRKCZ, PRKD1, PRKX, PRLR, PROB1, PROCR, PROK2, PROM1, PROS1, PROX1, PRPF40B, PRPS1, PRR5L, PRSS1, PRSS2, PRTN3, PRUNE2, PSAP, PSAT1, PSMB10, PSMB3, PSMB8, PSMB9, PSME1, PSME2, PSRC1, PSTPIP1, PSTPIP2, PTAFR, PTF1A, PTGDS, PTGER2, PTGER4, PTGES, PTGIR, PTGIS, PTGS1, PTGS2, PTPN1, PTPN12, PTPN14, PTPN18, PTPN4, PTPRB, PTPRE, PTPRF, PTPRG, PTPRK, PTPRM, PTPRN2, PTPRO, PTPRR, PTPRT, PTX3, PXN, PXYLP1, PYCARD, PYGL, RAB11FIP2, RAB11FIP5, RAB20, RAB27B, RAB29, RAB31, RAB32, RAB33A, RAB37, RAB39B, RAB3A, RAB3C, RAB3IL1, RAB44, RAB5C, RAB6B, RAB7B, RAB8B, RAB9B, RACGAP1, RAD51, RAD54L, RALB, RANBP17, RAP1GAP2, RAP2B, RAPGEF4, RARRES1, RARRES2, RASD1, RASGRF1, RASGRP4, RASSF10, RASSF4, RASSF9, RBM11, RBP4, RBPJ, RBPJL, RCAN2, RCAN3, REEP1, REEP4, REG1A, REG1B, REG3A, REG3G, REN, RENBP, REPS2, RESP18, RET, REXO2, RFX3, RFX6, RGS10, RGS11, RGS17, RGS18, RGS19, RGS4, RGS7BP, RGS9, RHBDF2, RHOBTB1, RHOC, RHOG, RHPN2, RICTOR, RILP, RILPL2, RIMBP2, RIMKLA, RIMS2, RIMS3, RIPK3, RIPK4, RIT2, RNASE1, RNASE2, RNASEL, RNASET2, RNF149, RNF182, RNF19B, RNF208, RNF217, RNH1, RNPC3, RNPEP, ROBO1, ROBO2, RORA, RPA2, RPGR, RPH3AL, RPS27L, RPS6KA1, RPS6KA2, RPS6KA4, RRAGB, RRAS, RRM2, RSAD1, RSPO1, RSPO2, RTP4, RUNDC3A, RUNX1T1, RWDD3, RYR3, S100A10, S100A13, S100A4, S100A6, S100A8, S100A9, S1PR2, S1PR3, S1PR5, SAA1, SALL1, SALL4, SAMD12, SAMHD1, SAMSN1, SAP25, SAP30, SAPCD1, SASH1, SATB1, SBNO2, SBSN, SCAI, SCARA3, SCARA5, SCARF1, SCG2, SCG3, SCG5, SCGN, SCML4, SCN3A, SCN5A, SCN8A, SCN9A, SCNN1B, SCPEP1, SCRN1, SCRT1, SDC3, SDCBP, SDF2L1, SDHB, SDK2, SECTM1, SELP, SELPLG, SEMA4A, SEPSECS, SERPINA1, SERPINA10, SERPINA3, SERPINB2, SERPINB7, SERPINB8, SERPINC1, SERPINE1, SERPING1, SERPINH1, SERPINI1, SERTAD4, SETBP1, SEZ6L, SF3B5, SFRP2, SFRP4, SFXN2, SGMS2, SGSM1, SH3BGRL3, SH3BP1, SH3BP2, SH3GL2, SH3PXD2B, SH3TC1, SHANK2, SHC2, SHCBP1, SIGLEC1, SIGLEC9, SIM1, SIRPA, SIRPB1, SIVA1, SIX4, SKA3, SKAP1, SKAP2, SLAMF8, SLAMF9, SLC11A1, SLC13A3, SLC15A2, SLC15A3, SLC15A4, SLC16A1, SLC16A10, SLC16A12, SLC16A3, SLC16A6, SLC17A8, SLC22A2, SLC22A23, SLC24A2, SLC25A45, SLC26A7, SLC28A2, SLC28A3, SLC29A4, SLC2A1, SLC2A13, SLC2A2, SLC2A5, SLC2A6, SLC30A8, SLC31A1, SLC31A2, SLC35G2, SLC37A1, SLC37A2, SLC38A4, SLC38A6, SLC39A11, SLC39A5, SLC44A3, SLC4A10, SLC4A3, SLC4A8, SLC5A7, SLC61A1, SLC6A17, SLC6A2, SLC7A14, SLC7A7, SLC8B1, SLC9A7, SLC9B2, SLCO1A2, SLFN12L, SLFN13, SLIT3, SLITRK6, SLPI, SMAD3, SMARCA1, SMOC2, SMOX, SMPDL3A, SMPDL3B, SNAP25, SNCB, SNPH, SNURF, SNX10, SNX20, SOAT1, SOBP, SOCS1, SOCS3, SOD2, SOD3, SORBS2, SOST, SOX4, SOX9, SP140, SP4, SP7, SPACA9, SPAG8, SPC25, SPHKAP, SPI1, SPINK1, SPINK4, SPOCK1, SPOCK2, SPOCK3, SPON1, SPP1, SPTBN2, SPTBN4, SRPX, SRRM4, SST, ST18, ST8SIA1, ST8SIA3, STAB1, STAB2, STARD8, STARD9, STAT1, STAT2, STEAP2, STEAP3, STEAP4, STIL, STK32A, STK32B, STOM, STOX2, STPG2, STX11, STXBP5L, SULF2, SULT1C2, SUSD3, SV2A, SV2C, SVIP, SVOP, SYCN, SYN1, SYNDIG1L, SYNE1, SYNE2, SYNGAP1, SYNGR1, SYNGR2, SYNPR, SYP, SYT1, SYT13, SYT14, SYT16, SYT7, SYTL4, SYTL5, TAC1, TACC2, TACC3, TACSTD2, TAGLN2, TALDO1, TAP1, TAPBP, TAPBPL, TARM1, TBC1D13, TBC1D16, TBC1D30, TBCB, TBKBP1, TBXAS1, TCF24, TCIRG1, TCN2, TDRD6, TDRP, TENM2, TENM3, TENM4, TEP1, TET1, TEX14, TF, TFCP2L1, TFEC, TFF2, TGFB1, TGFBI, TGIF1, TGM4, TH, THBS1, THEMIS, THEMIS2, THSD4, TIAM2, TICAM2, TIFA, TIFAB, TIMD4, TIMM8A, TIMP1, TIMP4, TIPARP, TIPE2, TJP1, TK1, TKT, TLE2, TLR2, TLR4, TLR6, TLR7, TLR8, TM4SF4, TM6SF1, TMED8, TMEM106A, TMEM119, TMEM132B, TMEM140, TMEM145, TMEM14C, TMEM150C, TMEM151B, TMEM160, TMEM163, TMEM178B, TMEM215, TMEM229A, TMEM231, TMEM245, TMEM25, TMEM252, TMEM255A, TMEM268, TMEM37, TMEM59L, TMEM63C, TMEM86A, TMEM8B, TMEM97, TMOD1, TMTC1, TMX4, TNF, TNFAIP2, TNFAIP3, TNFAIP6, TNFRSF11A, TNFRSF14, TNFRSF1A, TNFRSF1B, TNFRSF21, TNFSF12-TNFSF13, TNFSF13, TNFSF14, TNIK, TNIP3, TNN, TNR, TNS4, TNXB, TOP2A, TOX, TOX3, TP63, TPCN2, TPI1, TPPP3, TPX2, TRAFD1, TREM1, TREM2, TREX1, TRIM47, TRIM7, TRIP13, TRIQK, TRPC5, TRPM3, TRPV2, TRPV6, TRUB1, TSC22D3, TSPAN4, TSPAN7, TSPO, TSPYL4, TSPYL5, TSSK1B, TTC28, TTC39A, TTC39B, TTLL10, TTLL6, TTLL7, TTPA, TTR, TTYH3, TUBA1C, TUBB6, TWIST1, TWIST2, TXN, TYMS, TYROBP, UBASH3B, UBD, UBE2C, UBE2F, UBE2L6, UBTD1, UBXN10, UCHL1, UCN3, UCP1, UGP2, UGT1A6, UHRF1, UNC13A, UNC13B, UNC79, UNC80, UNC93B1, UPK1B, UPK3B, UQCR10, UQCRQ, USB1, USH2A, USHBP1, USP11, USP20, USP29, USP35, UVSSA, VAMP1, VAV1, VAV3, VCAM1, VCAN, VDR, VEGFA, VEGFD, VGLL3, VIM, VIP, VIT, VMAC, VMP1, VPS37A, VSIG4, VSIR, VSTM2L, VTCN1, VWA5A, VWA5B2, VWDE, WAS, WDR17, WDR31, WDR35, WDR6, WDR62, WFDC2, WNK3, WNK4, WNT2, WNT6, WNT7A, WNT7B, WT1, WWC1, XAF1, XDH, XK, XKR7, YPEL2, YPEL4, ZBED5, ZBED6, ZBP1, ZBTB20, ZBTB37, ZC3H12A, ZC3H12B, ZC3H12C, ZC3H6, ZC3HAV1L, ZCCHC18, ZCCHC24, ZDBF2, ZDHHC2, ZDHHC22, ZDHHC9, ZEB2, ZFAND1, ZFHX2, ZFP2, ZFP36, ZFP36L2, ZFP92, ZFPM2, ZFR2, ZKSCAN2, ZKSCAN8, ZNF174, ZNF365, ZNF385A, ZNF385B, ZNF483, ZNF512B, ZNF516, ZNF616, ZNF618, ZNF667, ZNF704, ZNF705A, ZNF710, ZP2, ZSWIM6, ZYX
Column: 42003_2024_6527_MOESM4_ESM.xlsx-Sheet1-Unnamed_2

Genes (1245): A2M, ABCA9, ABCC12, ABCC3, ABCD2, ABHD12B, ACER3, ACKR3, ACOD1, ACOT1, ACOT7, ACSM1, ACTA2, ACTN2, ADAM15, ADAM8, ADAM9, ADAMTS12, ADAMTS14, ADAMTS15, ADAMTS2, ADAMTS3, ADAMTS5, ADAMTSL1, ADAP1, ADAP2, ADCYAP1, ADGRD1, ADGRE1, ADGRV1, ADORA2B, AEBP1, AFF3, AGAP2, AGBL4, AGRP, AGTRAP, AHSG, AIF1, AJAP1, AK4, AKAP5, AKR1B10, AKR1C4, ALB, ALDH1A2, ALDH3B1, ALOX15, ALOX15B, ALOX5, ALOX5AP, ALOXE3, ALPK1, ALS2CL, AMBP, AMPD3, AMY2B, ANKRD66, ANLN, ANO3, ANXA1, ANXA2, ANXA3, AOAH, APAF1, APCS, APOA2, APOA5, APOBEC1, APOBEC3B, APOBR, APOF, APOH, APOL6, AQP4, ARG1, ARHGAP10, ARHGEF10L, ARHGEF37, ARL11, ARL9, ARMCX5, ARRB2, ARSI, ARX, ASPN, ASZ1, ATF3, ATP13A2, ATP1A3, ATP6V0C, ATP8B4, AURKB, AXL, AZGP1, B3GNT5, BACH2, BAIAP3, BAK1, BANK1, BARHL1, BASP1, BATF2, BCL11A, BCL11B, BCL2, BCL2A1, BEAN1, BEND5, BGLAP, BGN, BHMT, BIRC5, BLK, BLVRA, BLVRB, BMPER, BNC1, BST1, BTG3, BTLA, BTNL9, BUB1, C10orf71, C1QA, C1QB, C1QC, C1QTNF6, C1R, C1RL, C1S, C1orf54, C2, C3, C3AR1, C5AR1, C7, C8orf88, CA13, CA14, CA6, CABP7, CACNA1E, CACNA1I, CACNA2D4, CADM3, CALB1, CALR3, CAMP, CAND2, CAPN11, CARD19, CARD9, CARTPT, CASP4, CASS4, CBX7, CBY3, CCDC166, CCDC39, CCDC80, CCDC88B, CCL2, CCL21, CCL24, CCL3L3, CCL4, CCL5, CCNA2, CCNB1, CCNE1, CCNE2, CCNO, CCR1, CCR2, CCR5, CCRL2, CD109, CD14, CD163, CD177, CD2, CD200R1L, CD207, CD247, CD248, CD27, CD274, CD300A, CD300C, CD300LB, CD300LD, CD300LF, CD302, CD3D, CD3E, CD3G, CD4, CD5L, CD68, CD79A, CD84, CD8A, CD8B, CD93, CDC45, CDH11, CDH16, CDH4, CDHR4, CDK1, CDKN1A, CEACAM19, CEBPA, CEBPB, CEBPD, CEBPE, CELA2A, CELA3B, CELSR1, CENPE, CENPF, CENPN, CENPP, CERS4, CERS6, CES1, CES3, CFAP44, CFAP52, CFAP53, CFB, CFH, CFP, CHAF1A, CHEK1, CHEK2, CHRNB1, CIART, CILP, CIRBP, CKAP2L, CKB, CLCN1, CLCN7, CLDN11, CLDN18, CLDN5, CLEC10A, CLEC12A, CLEC3B, CLEC4A, CLEC4D, CLEC4E, CLEC4F, CLEC5A, CLEC6A, CLEC7A, CLN8, CLSPN, CLU, CMKLR1, CMTM3, COL12A1, COL18A1, COL1A1, COL1A2, COL2A1, COL3A1, COL4A1, COL4A2, COL5A1, COL5A2, COL5A3, COL6A1, COL6A2, COL6A3, COL6A5, COL6A6, COL8A1, COQ8A, CORIN, CPB1, CPLX2, CPM, CPNE2, CPNE4, CPZ, CREG1, CREM, CRLF1, CROCC, CRTAP, CRYBA4, CRYBB1, CSF1, CSF1R, CSF2RA, CSF2RB, CSF3R, CST8, CSTB, CTRB2, CTRC, CTSB, CTSC, CTSD, CTSG, CTSH, CTSK, CTSS, CTSZ, CTTNBP2NL, CXCL10, CXCL13, CXCL16, CXCL2, CXCL3, CXCL6, CXCR5, CXXC5, CYBA, CYBB, CYBRD1, CYFIP1, CYP11A1, CYP1A2, CYP1B1, CYP26A1, CYP2C18, CYP2C8, CYP2E1, CYP3A5, CYSLTR1, CYSLTR2, CYTH4, DAB2, DBH, DCDC2, DCK, DCT, DDR2, DGKA, DHRS3, DHRS9, DHX58, DIAPH3, DIO1, DIRAS2, DMBT1, DMGDH, DMKN, DMRT3, DMRTA1, DNA2, DNAH12, DNAH8, DNASE1L1, DNMT3L, DNPH1, DOCK5, DOK7, DPEP2, DPP6, DPT, DPYSL3, DRAM1, DSC3, DSCAM, DSCAML1, DSCC1, DSE, DSG1, DSG2, DTX1, DUSP1, DUSP3, DUSP8, E2F1, E2F7, E2F8, ECHDC2, ECM1, EDNRB, EFCAB3, EFNB3, EGLN3, EGR1, EGR3, EGR4, EHF, EIF2AK2, EIF4EBP1, EIF4EBP3, ELANE, ELMO2, ELN, EMILIN1, EMILIN2, EMP1, EMP3, EPHA3, ERBB4, ESD, ESM1, ESPL1, ETHE1, ETNK2, EXO1, F10, F12, F13A1, F2, F5, F7, F8, FAAH, FABP5, FAM167A, FAM78B, FANCA, FBLIM1, FBLN1, FBN1, FBN2, FCER1G, FCER2, FCGR1A, FCGR2A, FCGR2B, FCGRT, FCMR, FES, FETUB, FEV, FGA, FGB, FGF23, FGF7, FGFR3, FGG, FGL2, FGR, FIGNL1, FKBP10, FKBP11, FLNC, FMN2, FN1, FOLR1, FOLR2, FOS, FOSB, FOSL2, FOXM1, FPR1, FPR2, FRMD4B, FRRS1, FSD1, FSTL1, FSTL4, FTL, FUT2, FXYD5, FYB1, FZD9, G0S2, G6PD, GAB2, GABRD, GABRG1, GAP43, GAPDH, GAS1, GAS7, GBE1, GBGT1, GBP2, GBP3, GBP4, GBP5, GBP6, GBP7, GC, GCKR, GCM2, GDF10, GDF15, GFAP, GFPT2, GGH, GIMAP1, GIPR, GJB5, GLA, GLCCI1, GLP1R, GMNN, GMPR, GNA15, GNGT2, GP1BA, GP2, GP6, GPNMB, GPR139, GPR141, GPR153, GPR160, GPR174, GPR3, GPR35, GPR65, GPR83, GPR84, GPRC6A, GPX1, GPX7, GRAP, GRAP2, GREM1, GRHL3, GRIA2, GRIN2C, GRN, GRP, GSDMA, GTSE1, GUCA1A, GUSB, GXYLT2, GYS2, GZMA, HACD4, HAL, HBB, HBEGF, HCAR1, HCAR2, HCK, HDAC6, HDC, HEBP1, HEPACAM2, HERC3, HERC6, HEXA, HGFAC, HGSNAT, HHEX, HIP1, HK2, HK3, HLA-A, HLA-DMB, HLA-E, HMGA1, HMGCS2, HMMR, HMOX1, HNF1B, HP, HPD, HPGDS, HPSE, HRH2, HSD3B2, HTRA3, ICAM1, ICAM2, ICAM4, IER3, IFI16, IFI30, IFI44, IFI44L, IFIH1, IFIT1B, IFIT2, IFIT3, IFITM2, IFITM3, IFNAR2, IFNG, IGF1, IGFBP6, IGSF10, IGSF6, IGSF8, IKBKE, IL10RA, IL12RB1, IL17RE, IL18BP, IL18RAP, IL1A, IL1B, IL1R2, IL1RN, IL22RA2, IL27, IL33, IL4I1, IL5RA, IL6, IL7R, IL9R, IMPG1, INCENP, INSRR, IP6K3, IQGAP3, IRF1, IRF7, IRGM, ISG15, ISL1, ISLR, ITGA11, ITGA5, ITGB2, ITGB5, ITIH1, ITK, ITPRIPL2, ITSN1, IZUMO1, JAKMIP1, JDP2, JUN, JUNB, KBTBD6, KCNH6, KCNJ16, KCNK13, KCNK6, KCNMB2, KCTD19, KHDC1L, KIAA0040, KIAA2012, KIF11, KIF12, KIF20A, KIF22, KIF23, KLHDC9, KLHL14, KLHL30, KLK3, KLK9, KNG1, KNTC1, KRT17, KRT76, KRT80, LACC1, LAIR1, LAMA1, LARS2, LAT, LAYN, LBP, LCK, LCN2, LEF1, LGALS1, LGALS3, LGMN, LHCGR, LHFPL1, LILRB3, LILRB4, LIPA, LIPN, LITAF, LONRF3, LOX, LOXL1, LOXL2, LOXL3, LPCAT2, LRP1, LRP2, LRP8, LRRC17, LRRC25, LRRC36, LRRN4, LRTM1, LTB, LTB4R, LTBP1, LTBR, LTC4S, LTF, LUM, LURAP1, LY6D, LYVE1, LYZ, MAD2L1, MAF, MAFB, MAFF, MAN2B1, MAP2, MAP4K2, MAPK11, MAPK15, MAPKAPK2, MARCO, MCEMP1, MCM10, MDH1B, MEDAG, MEFV, MERTK, METRNL, MFAP4, MFAP5, MFGE8, MFSD12, MGP, MGST1, MITF, MKI67, MLKL, MLXIPL, MMP12, MMP14, MMP17, MMP19, MMP2, MMP25, MMP27, MMP3, MMP8, MMP9, MPEG1, MPO, MRC1, MRC2, MRGPRX3, MS4A3, MS4A4A, MS4A6A, MS4A7, MS4A8, MSH5, MSI1, MSR1, MSRB1, MST1R, MSX1, MTFR2, MXRA8, MYBPC1, MYBPC2, MYD88, MYO1F, MYOF, MYOZ1, NAAA, NAALADL1, NAMPT, NAV2, NCAPG, NCAPG2, NCAPH, NCF1, NCF2, NECAB2, NEIL3, NEUROD4, NEUROG3, NFAM1, NFE2, NFIL3, NID1, NINJ1, NIPA2, NKPD1, NLRP1, NLRP3, NMBR, NME2, NNMT, NOD2, NOS2, NOX1, NOX4, NPC2, NPTX1, NPY, NQO2, NR4A3, NR5A2, NRROS, NTN5, NTPCR, NUF2, NUSAP1, OAS1, OAS2, OAS3, OASL, OGN, OLFM1, OLFM3, OLFML2B, OLFML3, OLR1, ONECUT1, ORC1, OSR1, OTOP1, P2RX4, P2RX7, P2RY6, P4HA1, PACSIN1, PADI4, PAK1, PALM, PAMR1, PARP12, PARP14, PARVB, PAX5, PAX6, PBK, PCDHB5, PCLO, PCOLCE, PCOLCE2, PDE5A, PDGFRA, PDIA6, PDPN, PDYN, PDZK1IP1, PDZRN3, PEG3, PER1, PER3, PF4, PGC, PGD, PGK1, PHF1, PHF11, PHLDA3, PI15, PI16, PID1, PIK3IP1, PIK3R5, PIK3R6, PILRA, PILRB, PIM1, PIM2, PITPNM2, PKHD1L1, PLA1A, PLA2G15, PLA2G1B, PLA2G2D, PLA2G2F, PLA2G4A, PLA2G5, PLA2G7, PLAT, PLAU, PLAUR, PLCD4, PLD4, PLEKHG4, PLEKHO2, PLG, PLIN1, PLIN2, PLK1, PLK5, PLOD1, PLOD2, PLOD3, PLTP, PLXDC2, PLXND1, PMEPA1, PNLIP, PNLIPRP2, PNP, POSTN, POU2F1, PPIC, PPT2, PPY, PRAM1, PRC1, PRDM6, PRDX5, PRG3, PRICKLE4, PRKCQ, PRKCZ, PROCR, PROKR2, PROS1, PROX1, PRR5L, PRRX1, PRSS2, PRSS22, PRSS23, PRSS3, PRSS41, PRTN3, PSMB10, PSTPIP2, PTAFR, PTGES, PTGFRN, PTGIS, PTGS1, PTGS2, PTK6, PTP4A3, PTPN14, PTPRCAP, PTPRE, PTPRO, PTTG1, PTX3, PXDC1, PYCARD, PYGL, PYY, RAB11FIP5, RAB20, RAB31, RAB32, RAB33A, RAB37, RAB3IL1, RAB44, RAB7B, RAD51AP1, RAD54L, RALB, RALGPS2, RAP2A, RAP2B, RASGRP4, RASSF4, RBP4, RCN3, RDH16, REG1B, REG3A, REG3G, RENBP, RFX6, RGN, RGS11, RHOF, RIMBP2, RIMS3, RNASE1, RNASET2, RND1, RNF149, RNF151, RNF225, RNPEP, ROBO2, RPS2, RPS27L, RRM2, RRM2B, RSAD2, RSPH4A, RTP4, RWDD3, S100A10, S100A4, S100A6, S100A8, S100A9, S100G, S1PR1, S1PR2, SAA1, SACK1D, SAMD11, SAMHD1, SAP30, SAPCD1, SATB1, SBK1, SBNO2, SBSN, SCAI, SCARA5, SCARF1, SCML4, SCN8A, SCO2, SCPEP1, SDC3, SDF2L1, SELP, SERPINA1, SERPINA3, SERPINA6, SERPINB2, SERPINB5, SERPINB8, SERPINC1, SERPINE1, SERPINE2, SERPINF1, SERPING1, SERPINH1, SERPINI2, SETBP1, SEZ6L, SFRP2, SFRP4, SFXN2, SH3PXD2B, SH3TC1, SHISA6, SIDT1, SIGLEC9, SIRPA, SIRPB1, SIT1, SIX4, SKA1, SKA3, SKAP1, SKAP2, SLAMF8, SLAMF9, SLC10A2, SLC11A1, SLC13A3, SLC15A3, SLC16A3, SLC1A2, SLC22A2, SLC24A2, SLC25A43, SLC26A1, SLC29A4, SLC2A6, SLC30A10, SLC31A1, SLC31A2, SLC40A1, SLC4A10, SLC5A12, SLC6A1, SLC7A10, SLCO1B3, SLFN12L, SLFN13, SLFN5, SLIT3, SLPI, SMIM3, SMPDL3A, SMPDL3B, SNN, SNX10, SOAT1, SOCS1, SOCS3, SOD2, SOD3, SOST, SOX9, SPAG8, SPARC, SPHK2, SPI1, SPON1, SPP1, SPTSSB, SRGAP2, SRPK3, SRPX, SRPX2, SSC5D, SST, ST8SIA1, STAB1, STAB2, STARD8, STARD9, STAT1, STAT2, STEAP3, STEAP4, STMN1, STOM, STRC, SULF2, SVEP1, TAC1, TACC3, TARM1, TBC1D10C, TBKBP1, TBXAS1, TCF24, TCIRG1, TDRD6, TDRP, TEX14, TFEC, TFF2, TFPI2, TGFBI, TGM2, THBS1, THBS2, THEMIS, THEMIS2, TICAM2, TIFA, TIFAB, TIMD4, TIMP1, TK1, TLR2, TLR4, TLR6, TLR7, TLR8, TM6SF1, TMED8, TMEM100, TMEM106A, TMEM119, TMEM132B, TMEM140, TMEM145, TMEM190, TMEM202, TMEM252, TMEM255A, TMEM256, TMEM37, TMIE, TNC, TNFAIP2, TNFAIP6, TNFRSF14, TNFRSF1A, TNFRSF1B, TNFRSF21, TNFSF13, TNIP3, TNNI1, TNR, TNXB, TOP2A, TOX, TP53I11, TPPP3, TPX2, TRA2A, TRAFD1, TRAT1, TREM1, TREM2, TREX1, TRIM17, TRIM7, TRIM72, TRPC6, TRPV6, TSC22D3, TSPAN10, TSPAN4, TSPEAR, TSPO, TTN, TUBB2A, TUBB6, TWIST1, TYMS, TYROBP, UBASH3B, UBE2C, UBE2L6, UGT1A6, UGT2B17, UGT2B28, UHRF1, UPK1B, UPK3A, UPK3B, USP18, VAV3, VCAN, VEGFD, VGF, VIM, VIP, VMP1, VSIG4, VSIR, VWA5A, VWA5B2, WDR62, WNK3, WNT2, WT1, XAF1, XDH, XKR5, XKRX, ZBP1, ZBTB10, ZCCHC24, ZEB2, ZG16, ZGLP1, ZNF318, ZNF385A, ZNF442, ZNF483, ZNF616, ZNF624, ZNF667, ZNF705A, ZNF710, ZNF831, ZYX
Column: 42003_2024_6527_MOESM4_ESM.xlsx-Sheet1-Unnamed_4

Paper: PMC11233560 (part 1 of 3)
